Gene lists read by software from the paper's tables and supplementary files (Rummagene). Names were converted to human gene symbols, whatever the organism studied; row order is not kept.

Genes (22): ADNP, ANK2, ANKRD11, ARID1B, ASH1L, ASXL3, BCL11A, CHD2, CHD8, CUL3, DDX3X, DYRK1A, KMT2A, MECP2, MYT1L, NRXN1, POGZ, SCN2A, SETD5, SHANK3, SYNGAP1, TCF20
Column: v1.xml-Table_1-Autism-_associated_genes

Paper: PMC7483239
